Paper: PMC3972931
Source: Rummagene, which extracts columns of genes from supplementary tables. Genes are given as human symbols even where the study used another organism, and not in the table's order.

Column: IJE2014-537603.pdf-3-Genes
Genes (5): NPY, IL6, HPRT1, CARTPT, POMC
